Source: Rummagene, which extracts columns of genes from supplementary tables. Genes are given as human symbols even where the study used another organism, and not in the table's order.

Genes (33): AARS2, ABHD10, ALAS1, CBR4, CLPP, CLPX, COQ3, COQ8B, D2HGDH, DDX28, EIF1, ELAC2, GADD45GIP1, GLS, GUF1, KDELR1, MMAB, MMUT, MTIF2, MTRF1, OGDH, PDPR, PDSS1, POLDIP2, POLG, PPP1CB, PREPL, SARS2, SRSF12, VARS2, VWA8, ZFR, ZNF8
Column: pnas.2422447122.sapp.pdf-2-Gene_Name

Genes (19): ACO2, ACOT1, AK4, ALDH4A1, DBN1, ERAL1, HINT2, METTL17, MTPAP, NADK2, PMPCA, RARS2, SCIN, SPRYD4, TACO1, THEM4, TMOD2, TMOD3, TRMU
Column: pnas.2422447122.sapp.pdf-3-ME2

Paper: PMC11804671
